Paper: PMC11971339
Source: Rummagene, which extracts columns of genes from supplementary tables. Genes are given as human symbols even where the study used another organism, and not in the table's order.

Column: 42003_2025_7990_MOESM3_ESM.xlsx-differential_expression_between-Unnamed_1
Genes (10): C3, PLAC8, C4A, C6, C2, C7, C5, SUPT20H, C9, C12orf57
